Paper: PMC2696471 (part 1 of 2)
Source: Rummagene, which extracts columns of genes from supplementary tables. Genes are given as human symbols even where the study used another organism, and not in the table's order.

Column: 1471-2164-10-223-S9.xls-Sheet1-Gene_Symbol
Caption: the two cell lines are available in Fig 3 Additional file 5, Additional file **9**  Additional File 9The genes show preferential expression in MCF-7. This file display all genes that express preferentially in MCF-7  Click here for file
Genes (1264): RAF1, NAP1L2, SPDEF, PBLD, RFLNB, CLEC7A, TTC39A, ALDH4A1, RIPPLY3, GLDC, ADNP, SYT7, MSMB, ULK1, CDKN2B, SLC12A5, BTNL9, HOXB7, SLC12A2, ZC3H13, HEBP1, GREB1, CGN, ELP2, PAX9, SGK3, PRRG4, ARX, SHANK2, PON2, ADAM2, STON2, GPD2, NINJ1, CLN3, BRAF, UFM1, ADGRF3, SLC9A3, NPDC1, SGCG, HSPB1, MAN1A1, DNALI1, ADGRL3, ZFR, ZNF117, SNRPA1, PLEKHH1, TMPRSS3, MR1, RASGRP1, TM7SF2, MAML3, MDK, CDH18, DMKN, GNGT1, EHMT2, NEBL, APH1B, SLC39A6, SCUBE2, RPL41, C14orf132, EEIG1, CDC42SE1, UQCRC2, ERG, SKIC8, RARS2, HACD2, HOXC13, ABCB6, PARD6B, CAPS, CATSPERB, NAAA, FBXL17, TRPM7, CYP19A1, PREX1, IRF5, TGOLN2, MED13L, HEY2, ALAD, CASP8AP2, CALCR, MVP, FBP2, PPP1R9A, SEMA6A, KLHL9, DNAJC30, ARHGEF5, RSPH3, ELAPOR1, ZFP36L2, BIRC5, MEST, CLSTN2, PPFIA1, ZDHHC24, WASHC5, KLF8, ZNF107, ARRDC4, PROCR, FGD4, MPPE1, MDM4, NECTIN4, RET, PKD1L2, SLC2A10, SYTL2, GRB14, IMMP2L, RSPH1, WIPI1, CCDC83, KLK6, RAB12, RBP7, HELB, PLCXD1, MAN2C1, NPEPL1, ITPRID2, CCM2L, CDC50B, PEX11A, OSR2, IFT122, RALGAPA2, CXXC5, PLEKHF2, LPAR5, PRMT6, SLC16A6, RASEF, TFF1, ZNF407, KRABD5, ARID3A, PTPRK, ATXN1, CLU, MON2, CAMSAP3, SLC7A2, CALB1, VPS13A, ADGRV1, CAMK2G, GGCT, GUCY1A1, ZFP2, OVOL1, QPRT, CLIC3, TMEM125, ZNF396, ARHGAP20, ZNF638, HLA-DQB1, RUNDC3A, LINS1, PCDH19, EPCAM, VAMP5, SEMA3C, DMC1, GRIA1, KRTAP5-2, NMRAL1, RSRP1, ZNF711, HILPDA, PCDHB16, FGFR3, GAN, TRAP1, PGBD5, SMUG1, RPA3, HS3ST3A1, CAMK2B, NME4, PCSK6, RNF157, ELOVL2, RHOH, SCIN, ADCK1, CYP1B1, CD47, EEF1A2, RIBC2, SPINT1, NPNT, SLC6A14, NUP210, OFD1, MYO5B, MEIS1, UGT2B17, DDX17, ZIC1, BCAN, TTC7A, CYP4B1, SARNP, COL4A5, ARID5B, CASKIN2, UNC5B, ME1, CCNL1, SMARCC2, DYNC2LI1, TCF7L1, AKIRIN2, GLDN, MYRIP, HIPK1, CACNA1D, GNA14, ROGDI, OLFM1, GNPTAB, EFHC1, ID3, USP32, IRX2, MPPED2, TMCC1, H2AC25, ARHGAP4, CMYA5, MSRB1, MBD4, ST6GALNAC2, ZNF467, H2AC8, UGT2B15, LRRN1, TLE4, PILRB, MORC2, CRABP2, KREMEN2, TP53INP1, S100A9, RTN4R, CPM, NDUFB9, ATP9A, ADGRL1, KAZALD1, LRRC23, NALF2, NOVA1, ARHGEF16, BCL11B, SMOC2, PIP4K2C, HENMT1, SERP1, DHTKD1, ZKSCAN1, ART4, TFF3, ZNF630, PPM1D, ENPEP, TBC1D1, CYFIP2, DCPH1, ROBO2, NPTN, FBXO22, RLN1, SLC8A1, TPTE, NT5C2, YLPM1, ITSN2, UBFD1, NMD3, DENND2D, RMND5B, TP53I11, SPMIP5, SULT2B1, ARRDC1, ZNF285, RAB39B, ZDHHC23, CSNK1A1, IFNE, ULK2, SULF1, GASK1B, HSPA2, FUOM, GDF15, PLAGL1, RARG, TKFC, ST14, ZFYVE21, ZNF483, DYNLRB2, NBPF1, TSC22D3, AMDHD2, PDGFB, MPZL2, HOXC9, PCDHB8, MCCC2, USP6NL, NAB2, CHMP4C, ANK3, SKIL, TMC4, RLN2, TAFA5, RAMP3, NPY5R, ZDHHC21, NXNL2, HOOK2, STARD5, ANKRD35, RNF150, HACD4, SLC25A29, APPBP2, AKR1C2, RBBP6, MSX2, MUC1, IGF1R, TRIM45, CYRIA, S100A8, RTN4RL1, FBRS, TMEM132A, GLS2, DOK7, RALGAPA1, EPS15L1, ZBTB26, ABCA3, C12orf60, NOL4L, PPP1R3C, MB, SLC52A3, CORO1A, EPHB3, MAPK8IP1, SLC16A4, CRYL1, EEF1G, FAM3B, PLA2G10, LUC7L2, UPK3B, NOTCH3, CA8, RNF115, ICA1, NECTIN2, CA2, GABBR2, TOX3, PRKAR1A, SLITRK4, FLVCR2, CEP15, ULK3, DOP1A, SIDT1, JPH1, PRKD1, DENND1C, TRAPPC9, DLX1, RAPGEF2, APH1A, GLRA3, MISP, COG7, GPR160, HOOK1, S1PR3, AK7, MTRF1, ZBTB3, PRR15L, SULF2, ARL11, VIRMA, CELSR2, SLC37A1, MYO5C, FXYD3, BOLA1, RUBCNL, GABPB2, BATF, NBPF4, AOPEP, SNX27, ZNF572, NSMCE2, BIK, SH3YL1, NTN1, TC2N, ACOT4, EMP2, KYNU, FGF12, PDXK, RAD51B, EME2, NBN, SERPINA5, NCAM2, PAPOLA, FAM110C, TIMELESS, SGPP2, DNASE1L3, ID4, PYM1, LOC389831, ALOX15, PER2, GGT6, HMCN1, DTX3, TPM1, TRIM59, KRT23, DLX3, STON1, STARD10, FOCAD, FREM2, SIGLEC15, MSX1, C11orf52, FBXO6, MMEL1, TMLHE, FAM110B, SOX2, MYH14, PPP1R13B, LXN, RBPMS, DEGS2, SLC27A3, PRRC2B, KMT2C, GPER1, NECAB1, TCF25, TRAPPC6A, YPEL2, IL17RB, SCFD1, NUP210L, HS6ST2, AR, BCL2L11, LY6E, JUP, EPB41L1, AP1S1, CRABP1, TSPAN13, HOXA5, PWWP3B, PLSCR1, CAMTA1, CELSR1, SLC16A9, GLUD1, MBOAT1, RBM25, DOCK8, CRAMP1, RHBDD2, TFG, DPYSL4, PCBP2, TLE2, KIF1A, PCBD1, RERG, CHCHD5, TXLNB, VPS35, CAND1, CFAP410, TPD52L1, AGR3, PCDHB2, ATP1A1, ATP2A3, CREB3L4, TMEM47, ITM2A, INTS10, DHRS2, CYP2C8, C2orf15, FBXL16, KIF21A, SERPINA3, CDS1, METTL6, ELF1, LMBRD1, IER5L, GAL, PRSS8, DDR1, ESRP2, ARID1B, MGMT, HR, GHR, GPNMB, ADRA2C, DNAAF1, STC2, SYT13, RALGPS1, KCNMB4, SYCP2, KRTCAP3, CLEC11A, KCNK6, CNOT2, CAMK2N1, RAB11FIP3, PCED1B, GAA, MVD, PIK3R3, NIPAL2, CYB561, MLYCD, CHD7, S100P, ENPP5, MYCN, DBNDD1, ZRANB3, AFDN, GPC6, PPL, MYORG, PPM1E, SIPA1L2, BSPRY, EFNA1, CFAP44, RAB3D, MBD2, CACNB3, CADM1, DNAJC12, TMPRSS2, NR4A2, SACK1H, RCL1, PLEKHB1, CCDC93, H1-5, CTSD, CDC73, HOXC11, TATDN1, NQO1, SRCAP, APOD, SLC6A8, POF1B, C1orf56, LOXL1, PTPN1, WDR59, AIF1L, LHX2, SLC1A2, PSMD7, SLC27A2, BMP7, ABCC3, TMEM64, KDF1, CEACAM5, MGAT4A, MBNL2, SULT1A1, ITGAV, STOM, SEMA4C, ARID2, RAP1GAP, DHRS7, ADCY1, METTL21A, BTC, SLC4A8, MYO1D, FGD3, PSCA, SIAH2, SLC22A23, MAP2K5, KLK11, ELF5, BRINP2, MIX23, MAPT, CPAMD8, XG, DEPTOR, RPS6KB1, MPP7, MTMR7, CXCL14, TOB1, BLVRB, GPR143, DTX4, TYW2, ATMIN, GRHL1, PIERCE1, DNAJA4, CDC42EP5, STK36, ELF3, SLC19A2, ZC3H6, BTG2, BCLAF1, IQCE, COX4I1, CIART, TRRAP, ZNF217, C1QTNF6, IGFBP2, FAM117B, ELL3, WWOX, KNDC1, NME3, POLA2, CHURC1, SLC16A1, GSTO2, SPATA9, TMOD1, ABHD2, ABAT, RGS22, SYTL1, H3C10, ZNF687, PRKCD, PRRT3, MBD5, LSR, SOS1, MOV10, MTSS1, NIPSNAP1, CITED4, SPIN1, CRLF1, PIK3C2B, SYNGR3, SLC2A11, AMPD1, ERBB4, PEX11B, GALNT12, CHD2, BTBD2, THRB, SLC9A2, KDM4C, CLIC2, SETDB1, PRDM6, PDS5B, PEX7, METRN, MYBL2, FOXP1, XBP1, EPS8L1, PSD4, FLRT3, AZGP1, KITLG, FGF13, OS9, HS6ST3, PCDHB3, PCDHA6, RAB26, KLHDC4, GRTP1, DLL1, CRB3, LTBP1, RNF139, KIAA0040, LLGL2, CDH3, TFAP2C, GOLT1A, DUSP16, ZNF597, BAMBI, CBX2, LRP1B, PKP3, HYDIN, ZNF595, SMN1, IGSF1, PIAS3, ABCG1, RAB25, PTGFRN, NPY1R, CDH26, FA2H, CEBPA, PARVB, HES1, PDZRN3, UBXN4, COCH, SPTSSB, JAG2, RAB11FIP4, ADSS1, PDSS1, PDE4DIP, ISG20, HCK, ZNF257, NHSL3, KCTD15, H2AJ, MME, USP25, LINGO1, POR, TRA, SLC67A1, SPATS2, TOM1L1, RNASEL, CBFA2T3, SEMA3F, CHD6, CIBAR1, FGF18, CXCL12, SRPK2, EFNB3, FOXO3, SFXN2, NDRG2, TMEM139, TDRD1, CXCL16, UGT1A6, CHDH, TJP3, TRIM33, SLITRK6, REV3L, ARF5, PATZ1, VAV3, MAGI1, SYNPO2, TBX2, DNPEP, SBK1, RHOB, MAFB, SOX3, GLUD2, NRCAM, SLC13A3, EFR3B, KLB, ADIRF, RGS16, HIP1, TASOR2, AMZ2, ATP8B2, HOMEZ, ZNF3, DENND1A, SSH3, DTNA, BNIPL, MGP, CD109, MID2, GSE1, PRLR, MRPS21, RHOC, MSI2, DCLRE1B, GFRA1, ARSD, PNKD, CLDN3, EMB, MYB, KRT8, NRIP1, PPWD1, SH3BGRL, EIF4B, RHOBTB3, RMND1, FIBCD1, ATRNL1, NKD2, COX17, PDE9A, KCNJ8, ZNF233, C9orf152, GTF3C1, PCP4, CIMAP3, H2AC7, FLT1, SYT12, LPAR6, MTAP, PCCB, HTR2C, FKBP4, ZNF599, TTLL5, BCO1, ZNF710, DLG3, PROSER1, RAB17, COL21A1, PRKCE, RAPGEFL1, ENTREP1, IRX5, SLC15A2, DNASE1L2, PCDH8, TTC6, KLHL13, NFATC1, HS1BP3, EPHA7, BCAS3, PEG3, CCDC85A, CISH, EIF4E3, ZNF253, KALRN, FOXA1, GRM3, EPPK1, OAZ3, PKIA, ELMO3, RCOR2, NMRK1, ILDR1, MARVELD3, NR5A2, WHRN, SERPINB5, ADAMTS19, TSPAN15, INPP4B, ZNF138, RNF32, C6orf141, MEGF9, FOS, DTWD1, EEIG2, SPICE1, TCHH, BRWD1, LPCAT1, PRR5, ZMYM2, S100A14, EXOC4, TMTC2, CCDC170, AKR1E2, JPH3, BLNK, LTBP3, FBXO15, NF2, RAD51C, LPAR2, PPM1H, RPRM, SACK1B, SLC39A11, CGREF1, FBN2, ABHD11, FIGN, SPATA18, HSPB8, H3C6, RBM4B, LNX1, DIRAS2, KCNF1, CSAD, NDUFAF6, TRIM4, CSTA, ZHX2, STRBP, MARS2, PAN2, NETO2, CA5B, SETMAR, ASMTL, THBS3, SQLE, EPB41L5, OVOL2, PBX1, IBSP, BPTF, WSB1, PLEKHG6, TYRP1, TRIM13, RLIM, CTPS2, EGR3, CACNG4, NSD1, PGCKA1, B3GALNT1, AKR1C1, SLFN5, IL6R, CERS4, PKIB, GDPD3, H2BC21, SLC35C1, GNA12, SYK, SOX11, EPHA6, ERMP1, GFM1, EPHA1, LURAP1L, GSTT1, GATA3, TBC1D5, KCNK5, IRX4, DPYSL5, MRPS25, HID1, ABCA12, CLDN4, LDLRAD4, H3C7, PTGER3, SYTL5, SMAD1, CDH1, CBX4, TRPS1, TAF12, ASS1, NCOA3, DHRS4, GPC1, LDOC1, ZNF652, TENT5A, MACROH2A2, IRX3, SLC19A1, SELENBP1, MGAT5, KMT5B, LONRF2, RPL37A, ZNF397, MCF2L, SH3BP5, HECW2, TMT1B, CASZ1, PKP1, ATOSA, BEX4, YBX2, LYPD3, RECQL5, PLXDC2, MAN1A2, HNRNPA1, KCNQ4, FUT9, ELOVL4, VAPB, DCDC2, CCDC125, PPP3CA, ERP27, RBSN, CRIP2, PIK3R1, CALML5, HHIPL2, CEACAM6, TAS2R45, FOXD1, NADSYN1, JAK2, SULT1A2, CTNND2, ANXA9, TAPBPL, ZDHHC4, SYT1, TRIM37, CYBA, FEZ1, SOX4, KRT19, H4C8, ANKRD36B, SFXN4, BCAS1, GOLGA8A, TUBGCP3, GPRC5C, PPP1R3D, LYPLAL1, KIF26A, NAALADL2, SHH, ZNG1E, ASCL1, XPC, SLC16A14, TMEM259, ESRP1, RASAL1, UPK1A, DGKE, ZDHHC11, SNN, SLC25A24, CD24, PSPC1, C1orf210, NF1, EVL, BDKRB2, ACKR3, ELOVL7, DOCK6, ANGEL1, RAB31, DAAM1, H3C4, CPT1A, PACSIN1, LAD1, YAF2, COL18A1, SLC24A3, DNAH3, AGR2, DCAF11, F11R, FAM234B, FRK, HNRNPC, TTC9, QTMAN, SMARCD2, BICDL1, BTBD3, ZNF596, COBLL1, TRPV4, ESR1, UBR5, KBTBD8, TRPM4, SHTN1, IRF6, SDK2, AUTS2, PPP2R2C, IL17D, SLC66A3, WAS, EMCN, CDT1, TNFRSF18, SCN1B, CMTM4, PLCB1, GRHL2, DDX43, LMBR1, OLFML3, BRINP3, ESPN, STXBP6, MGA, ST8SIA4, TRAF3IP2, LARGE1, PLPP6, TXNL4B, HCAR3, CUX1, PLCB4, MAP7, DHX36, KCNJ3, RAB15, CHPT1, ZNF703, TUBD1, NFATC3, VAV1, RHOD, FAR2, ABTB3, PGR, PCDHB4, CERS5, NUDT12, PDZK1, G6PD, LRPPRC, SCARB1, PDCD6, MAL2, HMBOX1, RARA, IGSF9, UST, COBL, CREBBP, HOMER2, GPR158, DSCAM, KCNK1, LIN7A, BBLN, FKBP11, MLPH, MUCL1, LRP3, SHC4, EML1, PIEZO1, PSMD6, PATJ, SUSD4, GDAP1, MREG, KRT13, CCN5, GPHN, COL3A1, ESYT2, IDH2, VAX2, CBS, IGFBP5, ALDH3B2, IGSF3, ERBB3, SEMA4A, PAN3, NUDT18, AP1G1, OTUB1, CARHSP1, FGFR2, ARSG, TMEM187, KRTAP4-1, NFIB, MARVELD2, CCNT1, CFAP206, ID2, CELF5, INO80, PROM2, ZMYND11, H2AC11, CA12, RNF144A, VMP1, FCSK, MACROD2, ASCL2, FGFR4, PCDHB14, LEAP2, NHERF1, METTL3, PDE5A, SPESP1, EPN3, REPIN1, SUSD2

Column: 1471-2164-10-223-S9.xls-Sheet1-Ensembl
Genes (1009): LTBP3, WDR59, SPICE1, SYTL2, IRX3, TMEM139, ELOVL2, MARCHF9, FGFR4, HIPK1, TRPM7, SULF2, NMD3, MTMR7, RBP7, EXOC4, DCPH1, DMKN, TOX3, CGN, NHERF1, SLC6A8, NAP1L2, BRICD5, EMCN, NOL4L, PIK3IP1, ZFP2, NETO2, PLCB4, PRLR, OCLN, KLHL13, EML1, TRRAP, GPRC5C, FZD3, APPBP2, GPC6, RSPH1, CLMB, ATP9A, PILRB, MDK, PCBD1, NIPAL2, ATMIN, TRAPPC6A, ZBTB26, ST6GALNAC2, HMBOX1, THNSL2, RHOBTB3, ME1, MAFB, EFHC1, NME3, HACD4, SYT12, GLDC, G6PD, TMPRSS2, SIAH2, ADSS1, RBPMS, CCN5, ADAM2, REXO5, CA8, KLK11, TP53INP1, PLXDC2, ABTB3, MIX23, DNAJC12, GPR160, BRWD1, ZFP36L2, CBX2, XBP1, C9orf152, KRT8, PTGFRN, CRYL1, LMF1, SFXN2, COL3A1, RET, ANGEL1, QPRT, FXYD3, SLC16A9, BOLA1, METRN, VAV1, NADSYN1, RIPOR3, SHH, FUOM, ELOVL7, HHIPL2, MYORG, ANXA9, ADAMTS19, SPDEF, OVOL1, SYNGR3, GAL, DLX1, BBLN, FGF18, CYBA, LARGE1, MDM4, ELF5, GPER1, RNASEL, CELSR1, DLX3, RERG, C12orf60, MEGF9, NDRG2, PRRT3, CCDC170, EEF1A2, LRRN1, TUBD1, RBM47, NR5A2, BRAF, MRPS25, FGF12, PDZK1, ADCY1, PARVB, DMRTC1B, EPHA7, RHOB, SLC8A1, AGR2, SULT1A2, EIF4E3, VAX2, NUP210, UGT2B17, ST8SIA4, DHRS2, PARD6B, C1QTNF6, CIART, SLC24A3, NFATC1, RABL3, ZDHHC24, ELMO3, MTAP, LNX1, MAN1A2, ADGRL3, RAB26, SYTL5, MYCN, HSPA2, GGT6, ZNF3, CBFA2T3, ARRDC4, CSTA, PEX11B, IGFBP5, CA12, ARID2, PIAS3, TFF3, GLUD1, CAMK2B, NEBL, RAB15, GLUD2, LINS1, IGSF5, GNPTAB, ABCB6, SULF1, ULK2, CDC42SE1, PLAGL1, EGR3, ELF3, SLC13A3, ULK1, SLC2A11, APH1A, IGFBP2, LDLRAD4, BNIPL, AZGP1, RGS22, PCDHB3, ID3, MAL2, FBN2, SELENBP1, GOLT1A, RASEF, CDKN2B, SKIC8, RCL1, ZHX2, CMPK2, CITED4, H2AC13, PPM1D, ZNF572, STC2, PKP3, ESR1, TMSB15A, MEIS1, TOM1L1, PPL, DBNDD1, CAMTA1, PLEKHH1, GLRA3, RETREG1, IRF6, DGKE, ITM2A, FBXL16, ABHD2, NPY5R, CAPS, LPAR6, SOX4, RARG, MPZL3, PEX7, CRLF1, IER5L, WHRN, ARFGEF3, CIMAP3, ZNF397, KRT19, PON2, LAD1, ELF1, FAR2, IRX5, MARVELD2, KCNK5, RALGPS1, DTNA, EEIG1, LPAR2, NMRAL1, TJP3, KDF1, MPZL2, MAN1A1, MSRB1, LPCAT1, LPAR5, ABCG1, FIBCD1, CAMK2N1, ALDH3B2, MMEL1, CLDN4, DEGS2, METTL6, NXNL2, KYNU, TPD52L1, OTUB1, EPB41L1, GRTP1, PCP4, KMT2C, SLC16A6, PABPC1L2B, USP32, NDUFB9, BICDL1, CLEC7A, SLFN5, PSD4, SLC35A1, HILPDA, DLL1, CRABP2, GRHL2, MPPE1, CXCL16, ILDR1, SEZ6L2, D2HGDH, ZDHHC21, SH3BGRL, IGSF9, TRIM45, FKBP11, ALDH4A1, ENPP5, GNGT1, KIF21A, JPH3, LHX2, CYB561, MCF2L, LRRC23, PIGM, SIGLEC15, PCCB, CYRIA, SPATA9, SPATS2, PROSER1, TMCC1, STX16, BCO1, NSD1, CYP4B1, AMDHD2, RAPGEFL1, KLF8, ADGRF3, TBX2, CHD6, NRCAM, PLEKHG6, CDH1, RHOD, COCH, RUBCNL, PIK3R3, TLE4, CACNA1D, NEXMIF, PCDH19, HSPB8, PCDH11X, EPHB3, RNF157, ZRANB3, HOXA5, MBD4, PCSK6, PPP1R13B, CHMP4C, SLC2A10, ABAT, ANXA2R, ASCL2, LRP3, CADM1, ZNF217, AMER2, GDF15, SEMA3C, B3GALNT1, PIP4K2C, PTGER3, SLC7A2, CXCL12, MEST, CDS1, EPCAM, HLA-DQB1, PDE9A, SLC19A1, CRIP2, CSAD, LYPD6B, PGBD5, S100A9, HOXC11, EIF4B, KCNQ4, CFAP92, KCNJ8, S100A8, SLC52A3, VAPB, EVL, EPN3, ATP2A3, RPS6KB1, TTC9, AR, SPATA2L, ANK3, MSX2, RGS16, RAMP3, TRAF3IP2, CHD7, YPEL2, HS3ST3A1, TMLHE, SMARCD2, CYFIP2, TMEM184A, LIN7A, KLB, F11R, RAP1GAP, USP25, H2BC21, HES1, DLG3, RASAL1, RIPPLY3, ACOT4, ADRA2C, ZKSCAN1, TAF12, SNN, RTN4R, ABCA12, BCL11B, SYNPO2, MYH14, FBXO6, CARHSP1, NMRK1, H2AC25, PDXK, SLC35C1, S100P, ADCK1, NUPR1, ESRP2, SYT13, LLGL2, ASCL1, CCDC83, TMOD1, PWWP3B, SULT2B1, HCK, RAB17, MVD, KCNJ3, HOMER2, COL18A1, PLCXD1, AP1S1, GREB1, SLC9A2, GLS2, FAM234B, CDC50B, TSPAN15, PPM1E, WAS, SERPINA3, SACK1B, XPC, STK36, C11orf52, MGP, S100A14, LDOC1, KLK6, SLC27A2, KIF1A, HID1, BCL2L11, KRT13, PIEZO1, LXN, NOVA1, CDH18, ALAD, ZBTB42, MREG, GDPD3, TBC1D1, DOCK8, ZNF233, NINJ1, GUCY1A1, UNC5B, ZNF750, CXCL14, SLC16A14, IL6R, ESRP1, LY6E, NBPF6, LTBP1, DCLRE1B, PCDHB4, TKFC, CERS4, MAPT, PPP2R2C, SQLE, ITGB6, TNFRSF18, SBK1, CALML5, FOXO6, SPATA18, FGD3, RAD51C, CYP2C8, HIP1, CREB3L4, NSMCE2, SGK3, KCTD15, GPR143, PPP1R3C, STARD5, ADGRV1, SYNE4, PRR5, LURAP1L, LOXL1, SLC37A1, CAMSAP3, UST, GALNT12, MGAT4A, CCDC85A, BRINP2, TRPV4, APH1B, GATA3, COBLL1, DNPEP, ASMTL, TCHH, SEMA4A, NPDC1, RAB31, ZNF182, BAMBI, TENT5A, ESPN, ARHGAP36, PRDM6, MACROD2, TIMELESS, SMIM5, GSE1, IRF5, NIPSNAP1, RLN1, BRINP3, PDE4DIP, BCDIN3D, TTC39A, IGF1R, SGCG, SOX2, ARHGEF5, NAAA, TBC1D30, FRK, BTC, AK7, SYCP2, PCDHB8, FBXO15, DPYSL5, BPTF, ADGRL1, MOV10, GPNMB, MUCL1, SYTL1, BSPRY, PCDHB2, MYO1D, GNA14, ABCC3, NOTCH3, SEPTIN3, BLVRB, CRB3, SIDT1, TXLNB, ZDHHC23, PRR15, ATOSA, UBFD1, ARHGAP44, MYBL2, KLHL9, CMYA5, OS9, MID2, ALOX15, PGR, ARID3A, MTSS1, CDH3, KITLG, PIK3R1, PAPOLA, AIF1L, FLVCR2, SSH3, KRT23, PREX1, TBCK, ZC3H6, AKR1C1, DHTKD1, LSR, TMEM187, HMCN1, SLC1A2, FAAH2, GRB14, TYW2, PCDHA6, PDGFB, SOBP, RMND5B, TXNL4B, CLIC3, PLA2G10, CISH, H4C8, SETDB1, ATRNL1, ARF5, MPPED2, PCDH17, GFRA1, BTNL9, ARSD, BATF, SCN1B, CCNT1, CYP1B1, DTX4, MAPK8IP1, ATP2C2, TASOR2, ARX, PEX11A, GAA, NQO1, DYNLRB2, AKR1C2, CDC42EP5, SH3BP5, THRB, DPYSL4, ARHGAP20, CCDC122, MYO5C, SLC39A11, CPT1A, SOS1, TMC4, COBL, PLEKHF2, MEIOC, COL21A1, FLRT3, SHC4, KIF26A, ZG16B, TRIM37, TTC7A, SLC15A2, LYPD3, FKBP4, TMEM132A, AGR3, SIPA1L2, TCAF1, ARRDC1, OLFML3, EFNB3, KBTBD8, PKIB, SCUBE2, RARA, SMAD1, MSX1, MR1, KRTCAP3, IGSF3, SLC16A1, LMBR1, ACKR3, DTWD1, DIRAS2, MPP7, PATJ, CDH26, PPP1R9A, SLC67A1, JPH1, SYT1, FGF13, TRIQK, METRNL, ERG, H1-5, SLC39A6, TMEM64, DNASE1L3, SHTN1, IL17RB, SYT7, SULT1A1, TMEM47, ICA1, EFNA1, ABHD11, BEX4, ISG20, ULK3, TRPS1, TFAP2C, TCF25, MACROH2A2, TC2N, MB, SLC12A2, ARAP1, SERPINA5, PRMT6, JUP, ARSG, SLITRK4, NHSL3, PYM1, FGFR2, BMP7, FOCAD, KNDC1, GABBR2, KRT81, PBX1, ID2, ERP27, HECW2, MME, RNF139, ATXN1, PRR15L, MUC1, AKR1E2, APOD, GPR158, ANKRD35, NCOA3, MYB, WASHC5, PRRG4, TET2, AP1G1, FEZ1, PRKAR1A, ZIC1, PPP1R3D, OSR2, PRKCD, FGFR3, SOX11, DOCK6, MLYCD, TMPRSS3, LEAP2, ATP8B2, PIK3C2B, KLHDC4, UBN2, HEATR6, TDRD1, SMOC2, MISP, LYPD6, RSRP1, NUP210L, ANKRD18A, HACD2, TCF7L1, POR, PBLD, MSI2, CTNND2, NECTIN4, CLU, SYK, ARHGAP4, BDKRB2, ELL3, HOOK2, CALB1, CCM2L, ZNF467, ENPEP, MPND, CLDN3, AMPD1, ARL11, RHBDD2, ELAPOR1, GASK1B, HTR2C, IGSF1, JAG2, DTX3, RNF150, NAB2, DDX43, ART4, KCNK1, DEPTOR, SPMIP5, THBS3, BTG2, ROGDI, NECAB1, NKD2, PACSIN1, FAM3B, RAB39B, TMEM125, LRATD1, TRPM4, ZC3H13, BLNK, MBOAT1, CORO1A, PSPC1, ADIRF, SEL1L3, IRX2, CEACAM6, FOXA1, GRHL1, ZMYM2, PIERCE1, NPNT, EPS8L1, PCDH8, RNF144A, FCSK, SLC12A5, VAMP5, HELB, GHR, PROM2, IRX4, TFF1, EPB41L5, TRIM33, CBS, YBX2, ZNF778, DNAJC22, KMT5B, TATDN1, TPBG, HYDIN, TUBGCP3, KCNF1, SPINT1, FOS, SMIM14, DCDC2, SLC66A3, KBTBD7, TLE2, PCED1B, GOLGA8A, SOX3, PLEKHB1, MYO5B, RAB11FIP4, BICDL2, DSCAM, HOXC9, HOOK1, NBN, HR, PDZRN3, OAZ3, CTPS2, DNALI1, DCAF11, GSTO2, RLN2, STXBP6, TTC6, SUSD4, STOM, ABCA3, DNAAF1, NF1, CASKIN2, NR4A2, UGT1A6, PAN2, EEF1AKMT1, FGGY, CLN3, HSPB1, ENTREP1, ZNF597, GDNF, MAP7, OLFM1, RMND1, CALCR, CPAMD8, DUSP16, TMT1B, PRSS8, SEMA6A, KLRG2, CHCHD5, C1orf56, RIBC2, RCOR2, CA2, FAM117B, GRIA1, VIRMA, EPHA1, QSOX1, SGPP2, ZFYVE21, CHD2, ZNF711, TAPBPL, SMUG1, IFT122, ELOVL4, NALF2, SLC27A3, PER2, IFNE, ERBB3, SRCAP, NECTIN2, DNASE1L2, ASS1, DMC1, VAV3, CXXC5, ARHGEF16, KCNK6, VMP1, DENND2D, RASGRP1, MGMT, POTEG, HEY2, RAB25, CEP15, NF2, MISP3, PKP1, MARVELD3, ST14, TYRP1, HS6ST2, DNAJA4, ATAD2B, SEMA4C, OVOL2, JAK2, ZNF687, TSC22D3, FA2H, PNKD, HOXC13, SHANK2, CELSR2, IFT80, ZNF652, BCAS1, SEMA3F, FHDC1, CACNB3, FAM174B, PATZ1, UPK1A, ZNF107, COG7, VPS13D, DHRS7, POF1B, H2AC11, ERMP1, PLCB1, RSPH3, SCARB1, CACNG4, TM7SF2, HENMT1, SFMBT2, IDH2, ZDHHC11, SCIN
